Paper: PMC12046581
Gene lists read by software from the paper's tables and supplementary files (Rummagene). Names were converted to human gene symbols, whatever the organism studied; row order is not kept.

Column: pvaf015_supplemental_file.docx-3-Target_gene; pvaf015_supplemental_file.docx-4-Target_gene; pvaf015_supplemental_file.docx-7-Target_gene
Genes (5): GUCY1A1 PDE5A AGT EDNRA NOS3
